Paper: PMC5823667
Gene lists read by software from the paper's tables and supplementary files (Rummagene). Names were converted to human gene symbols, whatever the organism studied; row order is not kept.

Column: oncotarget-09-9219-s002.xlsx-Supplementary_Table_2-Supplementary_Table_2_List_of_genes_correlated_to_NUMB_or_NUMBL
Caption: were negatively correlated, taking into account at least three of the tumors (Figure 3, **Supplementary Table 2**)
Genes (517): ITPKC NTRK3 NBEAL1 YJU2B ANKRD36B ITSN1 ZBTB37 RAB6B ZBTB43 DZIP1L HTR2A SLC26A11 GLI2 RASAL2 ZNF592 ZBTB17 ZNF337 ST3GAL3 FAM161B AGAP3 FMNL3 MT-ND4 CREBRF RNASEH2B TNPO1 TUBA1A CCDC62 GABBR1 ZNF444 LMBR1L KLF7 SLC22A17 PRRT2 FLNC CCDC66 SPG7 NCOA3 ZNF397 MBD4 UNKL HSD17B7 SPSB3 ANKRD11 SYDE2 ZFHX4 MORC2 TRIM66 INPP5E PTPDC1 SFSWAP KCNJ14 ZNF83 GPRIN2 FGFR1 HSPG2 KMT2E CCDC152 MAU2 VPS37A TCF7 TRPC3 DCLRE1C MAMSTR KCNT2 ZNF264 ARHGAP33 SLC35G1 PGF QNG1 PLA2G6 KATNIP UACA IKZF4 LIMS1 SLFN5 TRAPPC3L NAV1 ANKHD1 RAPH1 KIFC2 MAST2 LRRFIP1 PPP6R2 CGAS ZNF548 RFPL3 CMKLR2 MAGI2 ACP4 SRRM2 GPATCH2L INSR ATF7IP HDGFL2 SLC22A3 DLGAP4 ANKS3 SGCD SHC4 GP6 DSTYK TMEM106A TSPAN9 ZNF791 PJVK WIZ RAB12 DEF8 TMEM200B ZNF587 MACF1 GATAD2B ADAMTS6 NUP214 SIRAL2 AGBL3 DHFR2 TRMT10B UBXN2A BCORL1 DCHS1 TMEM86B GPR20 SIN3B KANSL1L PLA2G4C STK36 ADGRA2 PHAX RHBDF1 ZNF777 MZT2B NPHP3 ZNF577 TFAP2E NEK8 ZNF780B PYGO2 NOTCH1 DICER1 GUCA1B NKX3-2 PLA2R1 SANBR TMEM212 SLC23A3 CLK4 CCNL2 INO80D CACNA1C EDA WNT2B ZNF611 NFATC2IP PRR29 RUFY3 ZNF519 NISCH TNK2 NRXN1 LRRC69 HOXD8 BTBD19 MYBBP1A NLGN2 CCDC144A PLEKHG2 EIF3C MRC2 ASB14 WIPF3 TBX19 ZNF793 CDH10 GMEB2 NLN ARHGEF1 SLC60A2 ENOX1 ST3GAL2 EBF1 ABHD1 ZC3H7B USP4 RASA2 MAPT EFEMP2 SNX22 JCAD GGA3 PLIN5 HAUS5 ANGPT1 SLC12A5 KDM5A ANKDD1A SLC35D4 HDAC7 ZNF563 NINL AGAP4 ZNF148 CFAP91 FAM228B SHANK3 ARF1 LOC728392 MBD6 TRIM61 RUFY2 SRSF11 HSPB6 MAPKBP1 TRIM11 CRYGS ZNF662 JRK MAP1A MZF1 CMBL RAB11FIP5 DIP2A CBFA2T2 MSANTD2 ZNF496 GPSM1 KDM6B SPEM1 CLASP1 CACNA1G RDH5 DNTT ZNF136 COL27A1 AVIL PAPLN ZP4 MT-CO1 DOCK6 GNRH1 RCN3 SPDYE2 SLC25A34 BICRA GPRASP1 GRIK5 PCED1A MTMR9 SIRT2 ZNF862 MPP3 PLCG1 ADAM33 CELF6 RAI1 GPR161 ZNF141 ANKRD36 CLK2 SNRNP70 DDX59 ASH1L WDR90 ZFP14 BRD4 BRD10 ZNF160 ZNF843 CLEC11A OR1I1 PABPN1 AARS2 CHRNE SAMD4B PRR12 TRIM46 PODNL1 IRF2BP2 PLA2G4F EXOC3L2 STARD9 KRABD2 PRR11 DVL2 SLC26A6 ZNF562 SRGAP2C MED26 LIMS2 ZBTB20 PKD1 ORAI2 ZNF540 SPEG CROCC ZNF805 NRF1 ARHGEF25 FHIP2B MEGF8 RIPOR1 SUPT5H SLC35E1 ZNF808 BRPF1 MT-CO3 GALNTL6 CIC ALKBH6 ZNF236 PCDHGA8 ZNF785 ZC2HC1A DACT3 NUCKS1 PLAC8L1 NCOR2 ATG16L2 TSPYL2 TEPSIN IGF1R GON4L TAS2R14 ZBTB46 MPP2 NKTR MYO15B SGSM2 PLEC GPC1 SLC25A16 GP1BA MAPK8IP3 TSC1 AGBL2 PECR ABI2 LCA5 ZNF669 FAM193B CCDC14 RYR3 DORIP1 ANKRD13D ENGASE FAM184A GPR156 TMEM91 DENND4B PPM1F ZSCAN30 PCDHB16 XRCC2 PIP4K2B SRGAP2 WDPCP PTCHD1 ACTN3 DMWD NFIC CTRC PAQR7 SCRG1 ZNF44 NCAM1 WDFY2 PVR KMT2D NUDT10 ZNF48 HECTD4 HTRA3 SKI ULBP1 AKAP6 MNT TJAP1 ZNF514 RILPL1 RAB11FIP3 CCDC9 WDR81 KANSL1 TPR PAPPA2 SMN1 LTBP4 POU2F1 ARL6 SH2B2 UVSSA UBXN7 FBXL12 FZD2 GPR88 ARL10 LRRC37A2 ATXN2 DTX3 PRKD2 CDK13 CBLB COL7A1 ZNF431 CDAN1 DCAF8 TNRC6B FITM1 KMT2A ZDHHC8 COCH HOXC8 CRAMP1 PRKAG3 CEP164 MED13L PLEKHG5 WDR27 MAP1LC3A SNRPN HNRNPH1 ZNF565 NAALAD2 RPA4 SSC5D PLAC9 RO60 LRRIQ1 SRGAP1 TRPC1 INAFM1 TGFB1I1 SETD5 TAF1C SEPTIN3 GFRA1 NSUN6 HAUS2 SYDE1 LUC7L POMT2 NSD3 ZNF333 SYMPK LIN37 HEATR1 CENATAC CRTC2 LENG8 FAT3 HIF3A MYH11 USP12 CDH22 GAST OSBPL7 U2AF2 LRRC4C TMC6 SETD1B IRS4 PDCD7 RFX1 HSPA12B COL1A1 MIGA2 PROSER3 ZNF573 NKPD1 SNX29 CSAD RORB RALGDS RSKR CCDC136 RBM41 NPIPA1 TTF1 ELFN1 USP19 NAT16 THBS3 PPP1R12C PDCL GLIS2 CACNG7 ZNF486 PLXND1 SEMA3F PDE4C BTBD9 DBT MEF2D ARID3A KMT2B GNAO1 C1orf167 NUAK1 MVK KCNIP2 CMTM5 ZNF652 TCF4 ZBTB4 CCZ1B ZRSR2 SCARA3 MDM4 GTSE1 ALMS1 LZTS2 NFASC TULP3 CFAP44 ZNF248 PLA2G5 THSD7A

Column: oncotarget-09-9219-s002.xlsx-Supplementary_Table_2-Unnamed_1
Caption: were negatively correlated, taking into account at least three of the tumors (Figure 3, **Supplementary Table 2**)
Genes (688): ATIC MRPL50 MDH2 SRSF8 PGM3 CDC42SE2 CLPP RBM12 TMEM18 TMEM141 RTRAF PCBD1 DHRS7B DLAT ISOC2 COPS4 RAB11A GLRX3 MRPL46 ATP5F1C CAAP1 SERPINB1 SLC33A2 RPF1 MYDGF AK2 PRDX3 HNRNPAB MRPS28 MRPL21 UQCR10 BAG1 DRAM2 SNRPF NDUFV2 RDH10 PDCD10 PSMB5 MRPS15 TSLIG3B COG5 SLC35A5 AIMP2 CHTF8 VBP1 RBBP4 C11orf58 SPINT1 APPL2 RCHY1 AP3M1 TUFM ALDH1B1 RPA3 MMGT1 SLC30A9 SYS1 SINHCAF TM9SF3 MRPL44 CWC15 DAZAP2 EMC7 MCAT ARMC10 NCBP1 CCNB1 CHCHD1 M6PR PSME3 LMAN1 RNASEH2A DHRS7 CSNK2B SAMM50 POLR2D PNPLA4 PSMD6 VPS25 GFPT1 UBE2L3 ATP6V0D1 STOML2 BLOC1S2 IDH1 KXD1 REPS1 RNF181 CD164 RAB5C PHB2 ZSWIM7 TAF12 MPV17 CSTF2 CNOT8 SNX2 NUDT5 ACP1 SAR1B CCDC167 RIOK2 PIGP UNC50 CHMP1B ARPC5 PDXDC1 SNX17 NDUFA1 LRRC59 TTC27 SELENOS AGK COMMD8 RAB18 ATP5PF NUDCD2 MRPL54 HIKESHI MCTS1 LTA4H TSPAN6 TIMMDC1 EIF4E DNAJC3 NIPSNAP2 ABHD12 EXOSC9 GHITM ATP6V1H HSP90AB1 JAGN1 HACD3 CMPK1 ZCCHC9 SMYD2 PLS1 ZNF644 HEMK2 TTC1 CHAC2 PDIA3 CCNG1 PRPF38A GADD45GIP1 MRPS14 UCHL5 SF3B6 UTP3 IK DCTPP1 COMT SLC25A3 HNRNPC NRBF2 RARS1 SMIM20 COMMD10 FDX1 TMEM109 SETD7 GTF2B DRG1 RITA1 PSMB2 TM9SF2 OSTC PITHD1 ILF2 CDK4 MANF COX5A PPA2 TMEM70 PRKAG1 FYTTD1 SCYL2 COA3 MRPL13 NOB1 HSPA9 COX4I1 PCBP1 NNT AAAS ALKBH7 PPP1R7 TMEM33 TMED5 PLGRKT EIF2B3 NUDT9 OCIAD1 SLC49A4 WDR83OS LAMP2 LYSET PRRC1 POLR2K UBE2S FCHO2 UQCRC1 TMX2 MARS2 USP39 ATP5MJ POMP MOCS2 PRMT5 SELENOK KIF2A UXT NSA2 KYAT3 C1QBP PSMA3 BTD MSH2 POLR1D ATP6V0B SRP14 PHF5A CCDC25 DNAJB9 MRPS18C PTGES2 EIF3D STMP1 PTPN3 APEH ACOT13 MRPL3 LSM2 MRPL51 MRPS6 AP1M2 RMDN1 BCKDHB SURF4 IDH3A CHCHD4 CLN3 SCOC SLC25A4 IMPDH2 NDUFV3 PRMT2 AKTIP LMBR1 NOA1 CNBP UBE2K RAB9A KDELR2 SEC13 UBAC1 RPP30 ATP5PB NACA MRPS9 MIS18A PXMP2 DHPS PSMD9 MVD APIP DDX21 AK3 PSMB6 SMARCAD1 CHCHD2 RANBP1 CYRIB P4HB NIPA2 ARPC1A SMIM26 GRSF1 COPS3 SDHC CHMP2B C1GALT1C1 NEDD8 ASCC1 SUCLA2 ETHE1 PSME3IP1 ERP29 ECE2 FNDC3A CLPTM1L MRPL10 GSTCD PRDX4 DNAJA1 ZMYM6 CCNH GON7 CRLS1 ACAA2 HBS1L UBE2D2 GIN1 GUCD1 TARDBP PSMA1 PARP1 DYNLL1 TUSC2 PPA1 TMEM59 PFN1 FBXO8 PIGV SF3B5 TMED2 PLPP2 C19orf53 MMADHC ARL2BP ALAS1 CCDC47 SELENOT DLD PRKRA SPCS1 RAD23B HS2ST1 MRPL14 NDUFS1 METTL21A TPMT YIF1A UBE2N ARFIP1 ORMDL3 HEXB PREB SCO1 EXOSC1 DPP3 ASCC3 PRDX1 KBTBD4 C14orf119 NOL12 NDUFS3 PIGF SH3GLB1 MED31 MCCC2 PSMA5 SLC44A3 TMEM185B PRADC1 MCEE VTI1B DAD1 MCM3 CHCHD3 RNF34 BUD23 SMIM12 XRCC4 IMP3 RABGGTB NCLN GNAI3 ETF1 SPRYD4 PLRG1 GLRX5 TXNDC12 MCRS1 DCPH1 TRIM27 NSF TMEM126B MAGT1 MRPL1 GTF2A2 MRPL49 HCCS CTDSPL2 FUCA2 UBE2D3 TMEM258 MAT2B GLOD4 COA1 IGBP1 SLIRP MRPS23 NOP10 ANAPC10 CNOT10 RIMOC1 ALG8 MRPS7 SPPL2A VDAC1 RAMAC CISD1 COQ2 MTCH2 PPP1CA GRAMD2B BLOC1S4 MRPL27 HNRNPLL POP5 MRPL4 ABI1 COP1 SNRPD3 RTCA MRPL42 DDOST MESD RBM45 HAT1 MTREX TUBB LAP3 PHB1 MTFR1L TOMM22 H2AZ2 CISD2 RAB21 ABT1 MRPL34 TXN2 DNAJB11 DPY30 MICOS13 PKM YWHAH RSL24D1 STARD10 RCOR1 COX5B CNIH4 SAP18 DDX50 PSMA2 AKR1A1 LSM3 MFF FARS2 PEX2 VPS26A DMAC1 TM9SF4 NDUFB10 ATG5 MRPL18 MCCC1 GPKOW DDX1 HDDC2 ZFP91 MED21 GMPR2 ECHS1 FAM120AOS LRRC42 ASF1A TTC19 CAT MTFMT ALG6 ACAD8 SLC35B1 ANXA4 NDUFAB1 BANF1 SPG21 SSR1 MAPKAPK5 NDUFA8 KAT5 PSMA4 NUS1 COQ4 PEX7 NUP93 TMEM14C TMEM126A PRELID1 TMEM128 HAX1 RHOA MRPL11 PRRG4 COQ9 UBE2J1 DYNLT1 NMI IMMT KDM1B PARPBP IFRD2 EBPL PCBP2 TMEM167A SLC29A1 SYAP1 ZMPSTE24 ADI1 SRP72 COPZ1 MAPK13 UGP2 THYN1 CIAO1 AHCY MRPS12 PSMG2 NOPCHAP1 WRNIP1 YIPF3 SIRAL1 COPS2 MARCHF5 SDHB TFDP1 NHP2 MRFAP1L1 BRK1 TRAPPC3 SSBP1 TRIAP1 KGD4 SIVA1 MZT1 SFT2D1 TMEM14B SUCLG1 MRPL52 SNU13 DPCD ALG14 XRCC5 CZIB CIAO2A ST13 DPH5 NEU1 TMEM248 LYRM4 ECD MRPS27 UQCRFS1 VPS29 CCT5 PSMC3 AIFM1 ALG5 RNF220 ODC1 ZNF706 NFU1 CCNDBP1 RNF7 SSR4 ZDHHC4 POLE3 XRN2 TSPO QDPR SYNCRIP SDHAF2 FAHD1 MAD2L1BP MDH1 SDAD1 RBX1 GDI2 EIF3J CD58 PRKAG2 SEPSECS VDAC2 SEC11C PRPF18 GPR160 CLTA LAMTOR1 MYC C18orf21 CASP3 SLC25A39 CCNC POLR1H NUDT21 NDUFA12 JPT1 MED17 RBM7 AGA CARHSP1 COX7A2L COQ5 PSMD10 PDCD2L LRP10 SLC30A5 CHURC1 C4orf33 ZFAND1 MPND TMPO TMED10 SSR3 THAP6 RTN4IP1 PDIA6 LAMTOR4 TBC1D14 MRPS16 FIBP MGST2 MRPL38 DENR TSN PPCS EIF4H ITM2B PPIL1 PPIF ADK DAP SERP1 AIMP1 TBC1D7 TMEM243 CSDE1 COX8A LAMTOR3 FH DCTN3 SNX14 MPHOSPH6 DNAJA2 EMC3 GRPEL1 EIF2S1 UBE2G1 ATP5MC3 TRMT10C SSR2 COPE ERP44 MRPL39 CIAPIN1 POLR3K BID EEF1E1 WDR74 CFAP68 ITFG1 ATP5MG SMIM15 APEX1 COMMD1 ZNF622 XPO7 PGK1 RFC1 MRPL37 ATRAID TMEM50A POLR2G HLA-DRA SNRNP25 PSMD7 GMDS ATL3 BSG CYB5R4 RNF113A VTA1 PEX3 AP3B1 MRPS22 LMBRD1 MRPL35

Column: oncotarget-09-9219-s002.xlsx-Supplementary_Table_2-Unnamed_3
Caption: were negatively correlated, taking into account at least three of the tumors (Figure 3, **Supplementary Table 2**)
Genes (346): MLPH KAT2B CPEB4 SPTAN1 KTN1 PRPF39 MTM1 ALDH6A1 PPP2R5C SERPINB1 IRF2 CEMIP2 CLIP1 IFT43 TXNIP ZFYVE26 SPTLC2 PCNX4 SERINC1 CLEC16A NFKBIZ ZFYVE1 FZD1 SNAP23 SLC25A30 EIF2B2 PIGH TRIM6 MORC3 ETS1 CIPC NEDD9 ARHGAP12 DLST FEM1C CA12 RIOX1 EIF4E3 TOX4 SETD3 CAPN2 DHRS1 JKAMP ATP10D CHURC1 SNRK UBR7 ARHGDIB DCAF5 TRIM22 SUCLG2 PNMA1 SYNJ1 NTN4 NDST1 RAP1A RBM25 TOGARAM1 GRAMD2B AP4S1 CITED2 GPBP1L1 AHNAK ATXN3 CLASP2 IL4R ANKRD9 PPP4R3A TRPM4 TTLL5 ARHGAP5 PLSCR4 NEK9 FRMD4B FLI1 RBMS2 RNF141 TINF2 SPRED1 RIPK1 PLEKHG3 BLTP1 PPP2R5E NRDE2 CDC50B ZEB2 SLC38A6 ALKBH1 BHLHE41 DOCK9 ABCD4 UNC13B ATP6V1B2 TPCN1 OXA1L MED6 TRIP11 ADSS1 ISCA2 RAB27A SRSF5 RETSAT TRAPPC6B SNX1 SLFN11 PLXNC1 ITPK1 KCNK6 TECPR2 LPXN JAK2 DOCK10 TPK1 RIPK3 SOCS4 RHOA AFF1 RCOR1 PSEN1 NPC2 TMOD3 PHKB PARP3 VPS35L RAB2B MOAP1 RNF19B DOCK5 ELK3 GALC TRAF6 GON7 GALNT5 SGMS1 GSN TRIM5 ATP8B2 DPYD EXD2 CPEB3 SEC31A ADCY7 SEC16B MAX ARID4A MYSM1 MTA1 LGALS8 NRP1 CNOT12 MYOF ENTPD5 TTC8 BCL9L PTPRE SCFD1 KLHDC2 ALS2CL SLC39A9 TRAPPC11 CDKN2B PRRC1 ZBTB6 CARD6 POLR3GL IL10RB COQ6 TMED10 DOCK8 PDCD6IP MMP28 CCNK PLXDC2 ZBTB1 PRKCH PTGR2 MKNK1 FCHO2 SAV1 FUT8 SETD7 FCGR2C FOS GMPR2 STING1 CFI SH2B3 VEZT MBIP MARK3 LONRF3 AQP3 EPB41L4A APH1B RPS6KA5 CREB3L1 KHNYN KLF9 PLEK2 FNTB SGPP1 SLC1A1 TC2N CHD2 SOS2 SWAP70 YLPM1 DGLUCY PPP4R1 LRP10 MINK1 PJA2 MAP4K5 VAMP2 ATP9B VIPAS39 SEC24D BTBD7 HEATR5A GNA14 KDM6A DOCK4 PEAR1 SNX6 GOLGA4 CEP170B PALS1 TRAM2 DDX24 CNOT8 CALCOCO1 FOXN3 ITM2B ZC3H14 SEL1L GSTZ1 C1RL SCARF1 ACIN1 IL18 DOP1B VTI1B MAN1A1 TEP1 ACTN1 WDFY3 KLC1 STX12 DHRS7 DMXL1 GOLGA5 HECTD1 PPP1R13B AREL1 DAAM1 SCP2 PYGL HERC3 ZFP36L1 ATG2B GANC RDH11 MIDEAS CAPN9 ZFYVE21 SNW1 ZC3H7A EVL PPP1R13L PRKAA1 GAB1 APAF1 CSF1R KLHDC1 INPP4B SYNE2 BMP2K ERG28 TM9SF1 ZBTB25 CLMN CASD1 CDC42BPB ERH WDR20 AP1G2 ALAD SEC23A JDP2 SNX2 MIER1 GSKIP PRDM2 GORASP1 NIPBL MARF1 ACAD8 ATP6V1D IKBIP ACTR10 RNF11 ETFDH ATG14 AHCYL2 MR1 LIMA1 RNASE4 SPATA7 TLR3 TBC1D2 PTPN21 SUSD6 ALOX5 FYCO1 ADCK1 SEC23IP BAG5 BCL2L2 SIAE PEAK1 CGRRF1 KIF13B GNG12 RNF144B BTBD6 PPP1R3E STRN3 TLN1 PNRC1 TTC39B ZNF839 MS4A7 DNAL1 MTARC2 FOXP1 IQGAP2 YWHAH TPM4 YY1 C14orf119 ARF6 C9orf152 NCKAP1L FBXO34 MYH9 LYSET

Column: oncotarget-09-9219-s002.xlsx-Supplementary_Table_2-Unnamed_4
Caption: were negatively correlated, taking into account at least three of the tumors (Figure 3, **Supplementary Table 2**)
Genes (106): BCL11A CCDC34 TOMM20 TGIF2 RPS21 PSMA7 DGKE UTP25 UQCC6 CDK4 COQ8A UBE2S DDX18 UBA52 YWHAQ RPL24 SMIM26 CAMLG RFC4 CRNKL1 PRDX2 WDR12 TRAP1 HAUS6 SLC5A6 SELENOH RPL38 MRPL24 CPSF3 PEX16 NKRF DDX49 RPS7 RPL30 ACBD6 RTKN RPS10 RPS15 RPL37A TULP3 FBL RPS16 NDUFA7 GTPBP8 EIF5B HINT1 GCSH NDUFAF5 EXOSC5 NDRG3 DSCC1 NDUFAB1 DUT STK35 NT5C3B CCT4 LSM7 WDR3 RPL39 TIMM13 ESF1 RPL18 SRXN1 OGDHL NXT1 MRPL48 NR2C2AP HSPD1 NOP58 BRIX1 RPL7 MCM2 RAD51C TNPO2 CACYBP NDUFAF2 MYL6B ATF7IP RAE1 RPL14 LSM4 PSMB4 RPL23A AUNIP DAZAP1 CSE1L GNAZ EXOSC2 NDUFAF8 NRTN RANBP1 TMA7 RXYLT1 COPRS SNRPB UTP18 PRDM4 SNRPG MTERF3 EPRS1 GPATCH4 PSMC3IP PWP1 NSMCE2 MAFG CABLES2
